Paper: PMC12620689
Gene lists read by software from the paper's tables and supplementary files (Rummagene). Names were converted to human gene symbols, whatever the organism studied; row order is not kept.

Column: dmj-2024-0521.nxml-Table_1-Encoding_genes
Genes (7): PPARG, GLP1R, INSR, DPP4, KCNJ11, YES1, SLC5A2
